Paper: PMC9953158
Gene lists read by software from the paper's tables and supplementary files (Rummagene). Names were converted to human gene symbols, whatever the organism studied; row order is not kept.

Column: biomolecules-13-00243.nxml--Targets
Caption: in the translational regulation of mRNAs through a variety of mechanisms, as summarized in **Table 1**  Mechanisms of METTL3 involved in translation regulation through m6A modification in human cancersSNAI1MRP1PDK4KRT7SPRED2PHLPP2SPHK2ENO1HINT2SLC7A11YAPITGA6BMI1HSF1CDCP1EGFR, TAZBRD4PES1AXLTNFR1SP1,SP2ABCD1FBXW7EGFRGLUT1c-MYC, BCL-2, PTENBCL-2
Genes (22): ABCD1, AXL, BMI1, BRD4, CDCP1, EGFR, ENO1, FBXW7, HINT2, HSF1, ITGA6, KRT7, PDK4, PES1, PHLPP2, SLC2A1, SLC7A11, SNAI1, SPHK2, SPRED2, TNFRSF1A, YAP1
